Paper: PMC11939213
Source: Rummagene, which extracts columns of genes from supplementary tables. Genes are given as human symbols even where the study used another organism, and not in the table's order.

Column: animals-15-00825.nxml-Table_3-Candidate_Gene
Genes (13): TENM2, HFM1, LDAH, TTC17, MARCHF11, SGCD, PIWIL2, NFATC3, CMSS1, SGCZ, RALYL, CLDN14, GABRG2
